Source: Rummagene, which extracts columns of genes from supplementary tables. Genes are given as human symbols even where the study used another organism, and not in the table's order.

Genes (13): BCL3 CCDC9B DGCR8 DMC1 NFATC2IP PGBD2 PRLH REXO1 RUBCN SBNO1 TMEM181 TPR TRIM25
Column: 41598_2019_Article_53239.nxml--GENE_NAME
Caption: at H3K79 by performing RNA-seq analysis of A549 cells with active (control) or inactive DOT**1**  List of proteins modulated by PinometostatRUBCNMIRLET7BPGBD2TMEM181SBNO1DGCR8C15orf52REXO1TRIM25DMC1TPRBCL3NFATC2IPPRLH

Paper: PMC6856118
